Gene lists read by software from the paper's tables and supplementary files (Rummagene). Names were converted to human gene symbols, whatever the organism studied; row order is not kept.

Genes (450): ABCF1, ABTB1, ABTB3, ACTB, ACTG1, ACTN4, ADA2, ADRM1, AGAP3, AGPAT2, AGTRAP, AHCTF1, AHR, AKT1, ALDH3B1, ALDOA, ALPL, ANTKMT, AP1S1, ARAF, ARHGDIA, ARPC4, ARSA, ATF3, ATG4B, ATP5F1D, ATP6V0C, BACC1, BANF1, BCL2L1, BCL3, BCL7C, BCLAF1, BLOC1S1, BOLA2, BSG, BTAF1, C1QB, C1orf52, CAMK1, CAPNS1, CASP2, CAST, CCDC106, CCDC86, CCDC92, CCL3, CCS, CCZ1B, CD151, CD37, CD4, CD44, CD68, CD74, CD83, CDC16, CDK10, CDKN2D, CERK, CFAP20, CFL1, CFP, CHMP1B, CITED4, CLK1, CLK2, CLK3, CLPTM1, CMTM7, COMMD4, COPE, COQ10B, CORO1A, CORO1B, COTL1, COX14, COX19, CPNE1, CPSF4, CSK, CSNK1D, CSRNP1, CST3, CSTF2, CTDNEP1, CTDSP1, CTNNB1, CTSD, CXCL16, CXCL2, CXCL8, CXCR4, CYB5R3, CYBA, CYTIP, DDX3X, DEFA1, DEFA3, DESI1, DHX15, DLGAP4, DNAJB12, DNAJB9, DNASE1L1, DOK2, DPP7, DRAP1, DSTYK, DYNC1LI2, DYSF, EDC4, EGR2, EHD1, EIF5A, ERCC1, ETFB, FAAP20, FAM110A, FAM117B, FAM170B, FAM174C, FAM234A, FAM3A, FAM53C, FAM89B, FBXO33, FBXW5, FBXW7, FCGR3B, FERMT3, FGR, FOSB, FTH1, FUCA1, FXYD5, G6PC3, GABARAPL1, GMIP, GMPPA, GNAI2, GNB2, GPAA1, GPBAR1, GPR183, GPSM3, GRINA, GRN, HBA2, HBB, HCAR3, HCFC1R1, HDGF, HERPUD1, HK2, HK3, HLA-A, HLA-C, HLA-DRB1, HLA-DRB5, HM13, HSPA1B, HSPA5, IFI35, IFI6, IFITM1, IFITM2, IFITM3, IFNAR2, IGFLR1, IL1B, IL27RA, ILK, ING3, IP6K1, IRF7, ISG15, ITGAL, ITGB7, IVNS1ABP, JMJD1C, JOSD2, JUNB, KAT2A, KBTBD8, KIAA0319L, KLF10, KXD1, LAMTOR1, LGALS3BP, LGALS9, LILRA5, LMF2, LRCH4, LRP10, LRRC25, LSP1, LTBR, LTO1, LY6E, LYPLA2, MAD1L1, MAFB, MAN2B1, MAP2K2, MAP2K3, MAP3K11, MAPK3, MCL1, MED16, MED25, MED6, MGRN1, MIIP, MIMS2, MLF2, MMP25, MMP9, MORF4L2, MRPL38, MT1A, MT1F, MT2A, MVP, MYO1G, NAMPT, NAPSA, NCF1, NDEL1, NELFB, NEU4, NFIX, NIBAN1, NKTR, NLRP3, NOCT, NOTCH1, NR4A2, NRROS, NUAK2, NUDT1, NUDT14, NUDT22, OAF, OAS2, OGFR, OSBP, OSM, OTUD1, P4HB, PAK2, PARP10, PCK2, PDE4B, PEBP1, PELI1, PFKFB3, PFKL, PFN1, PGAM1, PGAM4, PGAP6, PGLYRP1, PGRMC2, PHLDA1, PIGA, PILRA, PIM3, PKM, PKN1, PLAAT3, PLEC, PNKD, PNKP, PNPLA8, POTEM, PPM1D, PPM1F, PPP1R15A, PPP1R18, PPP2CA, PPP2R1A, PRAM1, PRDM1, PRMT2IP, PRRC2A, PSMB8, PTGER4, PTGES2, PTGS2, PTOV1, PTPRC, PTS, R3HDM4, RAB1A, RAB4B, RAB5C, RAC2, RAD23A, RALY, RBCK1, RBM22, RENBP, REPIN1, RFLNB, RFNG, RGCC, RGS1, RGS19, RGS2, RHBDD2, RHOC, RHOG, RIPK2, RIPOR1, RNF135, RNF19B, RNF24, RNH1, ROMO1, RPL36, RPS6KA4, RPS6KB1, RPS6KB2, RPUSD1, RSBN1, S1PR3, S1PR4, SAFB, SCAND1, SCYL1, SDF4, SELENON, SELENOW, SEMA4A, SERPINA1, SERPINB2, SERPING1, SERTAD3, SF3A2, SF3B4, SGK1, SH2B2, SH2D3C, SH3BGRL3, SH3GL1, SHISA5, SHKBP1, SIRT1, SLC25A1, SLC25A19, SLC26A6, SLC27A1, SLC2A14, SLC2A3, SLC35A4, SLC3A2, SLC52A2, SLC61A1, SLC67A1, SLX1A, SMARCC2, SNAPC4, SNIP1, SPATA2L, SPECC1L, SPG7, SPI1, SPRYD3, SRM, SRSF5, SRSF6, SSBP4, STK40, STUB1, STX10, STXBP2, SULT1A3, SUOX, TAF10, TAGAP, TAOK1, TBC1D10C, TCEAL3, TCIRG1, TECR, TEF, TGFBRAP1, TGIF1, THEM6, TIMP1, TIPARP, TLE5, TM9SF4, TMEM176A, TMEM176B, TMEM87A, TMUB1, TMUB2, TNFSF12, TRA2B, TRADD, TRAF7, TRAPPC1, TRAPPC9, TRIB1, TRIR, TSPAN32, TSPO, TTYH3, TUBA4A, TXLNA, TXNIP, UBA1, UBALD2, UBE2L6, UBL7, UBTD1, UCP2, ULK1, UNC93B1, UQCRC1, USP5, VAMP5, VPS16, VPS9D1, WARS1, WBP2, WDR1, WDR74, XAB2, YIF1B, YJU2B, YPEL2, YPEL3, YWHAE, ZDHHC12, ZFP36L2, ZFPM1, ZMAT5, ZNF385A, ZNF408, ZNF467, ZNF503, ZNF524, ZNF580, ZNF581, ZP3, ZSWIM4, ZYX
Column: 1743-422X-10-361-S1.xlsx-Sheet1-Unnamed_1
Caption: and 4 healthy HIV sero-negative controls (5 VIR, 5 BDL, and 4 CTR; Table **1**)  Additional file 1Differentially expressed genes derived from the comparisons of VIR versus CTR and BDL versus CTR. Description: The list of differentially expressed genes for the comparisons of VIR versus CTR and BDL versus CTR  Click here for file

Genes (54): ABTB1, ACTN4, ADISSP, ALDH3B1, ARHGDIA, ARSA, BSG, C1QB, C5AR1, CLPTM1, DEF6, DEFA1, DEFA3, DLGAP4, E4F1, EP300, FAM89B, GMIP, GPAA1, GRN, HCFC1R1, HLA-DRB5, ITGAL, JOSD2, JUNB, KIAA0319L, LGALS9, LSP1, LTBR, MAP2K3, MAP3K11, MGRN1, OAF, PFKL, PNKD, PPP2R1A, PRAM1, RNF19B, RUSF1, SHKBP1, SLC43A2, SLC67A1, SPI1, STXBP2, TCIRG1, TMUB2, TPST2, TRAPPC9, TTYH3, UCP2, ZFPM1, ZNF467, ZNF580, ZYX
Column: 1743-422X-10-361.nxml--Gene_symbol
Caption: mRNA expression levels of the selected DEGs were measured by quantitative PCR (qPCR; Table **3**)  qPCR confirmation of differentially expressed genesIL1BCSKCFL1CD37C1QB

Genes (5): ACTN4, CXCL8, GNAI2, ITGAL, SERPING1
Column: 1743-422X-10-361.nxml--Gene
Caption: mRNA expression levels of the selected DEGs were measured by quantitative PCR (qPCR; Table **3**)  qPCR confirmation of differentially expressed genesIL1BCSKCFL1CD37C1QB

Genes (5): C1QB, CD37, CFL1, CSK, IL1B
Column: 1743-422X-10-361.nxml--Gene_1
Caption: mRNA expression levels of the selected DEGs were measured by quantitative PCR (qPCR; Table **3**)  qPCR confirmation of differentially expressed genesIL1BCSKCFL1CD37C1QB

Genes (14): ACTN4, ARHGDIA, BSG, C1QB, C5AR1, DEFA1, DEFA3, EP300, GRN, HLA-DRB5, ITGAL, MAP3K11, PPP2R1A, TPST2
Column: 1743-422X-10-361-S2.xlsx-DEG_HIV-Additional_file_2_differentially_expressed_genes_in_the_VIR_group_versus_BDLs_present_in_HIV_interaction_database
Caption: out and differentially expressed genes (DEGs) with FDR < 0.05 and fold change > **2**  Additional file 2Differentially expressed genes (VIR versus BDL) present in HIV interaction database. Description: The list of differentially expressed genes (VIR versus BDL) present in HIV interaction database  Click here for file

Paper: PMC3877975
